Paper: PMC5802219
Gene lists read by software from the paper's tables and supplementary files (Rummagene). Names were converted to human gene symbols, whatever the organism studied; row order is not kept.

Column: mmr-17-03-4440.nxml--Gene_symbol
Caption: carrier family 7 member 9 (SLC7A9), kynurenine 3-monoxygenase (KMO) and serine hydroxymethyltransferase 1 (SHMT1; **Table VI**)  Top 10 key genes according to the degree valueSORDGLYATCUBNPIPOXUPB1HPDDPYSSLC7A9KMOSHMT1
Genes (9): RPS4Y1 ALDOB FOS CYP4A11 HPD BBOX1 ALB DDX3Y EGR1

Column: mmr-17-03-4440.nxml--Gene
Genes (10): SHMT1 SLC7A9 CUBN KMO PIPOX HPD GLYAT SORD DPYS UPB1
